Paper: PMC5880260 (part 3 of 4)
Source: Rummagene, which extracts columns of genes from supplementary tables. Genes are given as human symbols even where the study used another organism, and not in the table's order.

Column: supp_mcs.a002386_Supplemental_Tables.xlsx-Table_S3C-Unnamed_28
Caption: Supplemental Material
Genes (695): A1CF, ABCC2, ABI1, ABLIM1, ABRAXAS2, ACADSB, ACBD5, ACBD7, ACSL5, ACSM6, ACTA2, ACTR1A, ADAM12, ADAM8, ADAMTS14, ADARB2, ADD3, ADGRA1, ADIRF, ADK, ADO, ADRA2A, ADRB1, AFAP1L2, AGAP4, AGAP5, AGAP6, AGAP9, AIFM2, AKR1C1, AKR1C2, AKR1C3, AKR1C4, AKR1C8, AKR1E2, ALDH18A1, ALOX5, ANAPC16, ANK3, ANKRD1, ANKRD16, ANKRD2, ANKRD22, ANKRD26, ANKRD30A, ANTXRL, ANXA11, ANXA7, ANXA8, ANXA8L1, AP3M1, APBB1IP, ARHGAP12, ARHGAP19, ARHGAP21, ARHGAP22, ARID5B, ARL3, ARL5B, ARMC3, ARMH3, ARMS2, AS3MT, ASAH2, ASAH2B, ASB13, ASCC1, ATAD1, ATE1, ATOH7, ATP5F1C, ATP5MK, ATRNL1, AVPI1, BAG3, BAMBI, BBIP1, BCCIP, BEND7, BICC1, BLNK, BLOC1S2, BMI1, BMPR1A, BMS1, BNIP3, BORCS7, BTAF1, BTBD16, BTRC, BUB3, C10orf105, C10orf120, C10orf53, C10orf62, C10orf67, C10orf71, C10orf88, C10orf90, C10orf95, C1QL3, CABCOCO1, CACNB2, CACUL1, CALHM1, CALHM2, CALHM3, CALML3, CALML5, CALY, CAMK1D, CAMK2G, CASP7, CC2D2B, CCAR1, CCDC172, CCDC186, CCDC3, CCDC6, CCDC7, CCNJ, CCNY, CCSER2, CDC123, CDH23, CDHR1, CDK1, CDNF, CELF2, CEP55, CFAP43, CFAP46, CFAP58, CFAP70, CH25H, CHAT, CHCHD1, CHST15, CHST3, CHUK, CISD1, CLRN3, CNNM1, CNNM2, COL13A1, COL17A1, COMMD3, COMMD3-BMI1, COMTD1, COX15, CPEB3, CPN1, CPXM2, CREM, CRTAC1, CSGALNACT2, CSTF2T, CTBP2, CTNNA3, CUBN, CUEDC2, CUL2, CUTC, CUZD1, CWF19L1, CXCL12, CYP17A1, CYP26A1, CYP26C1, CYP2C18, CYP2C19, CYP2C8, CYP2C9, CYP2E1, DCLRE1A, DCLRE1C, DDIT4, DDX21, DDX50, DENND10, DEPP1, DHTKD1, DHX32, DIP2C, DKK1, DLG5, DMBT1, DNA2, DNAJB12, DNAJC1, DNAJC12, DNAJC9, DNMBP, DNTT, DOCK1, DPCD, DPYSL4, DRGX, DUSP29, DUSP5, DUX4, DYDC1, DYDC2, EBF3, EBLN1, ECD, ECHDC3, ECHS1, EDRF1, EEF1AKMT2, EGR2, EIF3A, EIF4EBP2, EIF5AL1, ELOVL3, EMX2, ENKUR, ENO4, ENTPD1, ENTPD7, EPC1, ERCC6, ERLIN1, EXOC6, EXOSC1, FAM107B, FAM13C, FAM149B1, FAM170B, FAM171A1, FAM204A, FAM241B, FAM24A, FAM24B, FAM25A, FAM25C, FAM25G, FAM53B, FANK1, FAS, FBH1, FBXL15, FBXW4, FFAR4, FGF8, FGFBP3, FGFR2, FHIP2A, FOXI2, FRA10AC1, FRAT1, FRAT2, FRG2B, FRMD4A, FRMPD2, FUOM, FXYD4, FZD8, GAD2, GATA3, GBF1, GDF10, GDF2, GDI2, GFRA1, GHITM, GJD4, GLRX3, GLUD1, GOLGA7B, GOT1, GPAM, GPR158, GPR15LG, GPR26, GPRIN2, GRID1, GRK5, GSTO1, GSTO2, GTPBP4, HABP2, HACD1, HECTD2, HELLS, HERC4, HHEX, HIF1AN, HK1, HKDC1, HMX2, HMX3, HNRNPF, HNRNPH3, HOGA1, HPS1, HPS6, HPSE2, HSPA12A, HSPA14, HTR7, HTRA1, IDE, IDI1, IDI2, IFIT1, IFIT1B, IFIT2, IFIT3, IFIT5, IKZF5, IL15RA, IL2RA, INA, INPP5A, INPP5F, INSYN2A, IPMK, ITGA8, ITGB1, ITIH2, ITIH5, ITPRIP, JAKMIP3, JCAD, JMJD1C, KAT6B, KAZALD1, KCNIP2, KCNK18, KCNMA1, KIAA1217, KIF11, KIF20B, KIF5B, KIFBP, KIN, KLF6, KLLN, KNDC1, LARP4B, LBX1, LCOR, LDB1, LDB3, LGI1, LHPP, LIPA, LIPF, LIPJ, LIPK, LIPM, LIPN, LOXL4, LRIT1, LRIT2, LRMDA, LRRC18, LRRC20, LRRC27, LRRTM3, LYZL1, LYZL2, LZTS2, MACROH2A2, MAP3K8, MAPK8, MARVELD1, MASTL, MAT1A, MBL2, MCM10, MCMBP, MCU, MEIG1, MGMT, MICU1, MINDY3, MINPP1, MKI67, MKX, MLLT10, MMP21, MMRN2, MMS19, MORN4, MPP7, MRC1, MRPL43, MRPS16, MSMB, MSRB2, MSS51, MTG1, MTPAP, MXI1, MYO3A, MYOF, MYOZ1, MYPN, NANOS1, NCOA4, NDST2, NDUFB8, NEBL, NET1, NEURL1, NEUROG3, NFKB2, NHLRC2, NKX1-2, NKX2-3, NKX6-2, NMT2, NOC3L, NODAL, NOLC1, NPFFR1, NPM3, NPS, NRAP, NRBF2, NRG3, NRP1, NSMCE4A, NSUN6, NT5C2, NUDT13, NUDT5, NUTM2A, NUTM2D, OAT, ODAD2, OGA, OGDHL, OIT3, OLAH, OPALIN, OPN4, OPTN, OR13A1, OTUD1, P4HA1, PALD1, PANK1, PAOX, PAPSS2, PARD3, PARG, PAX2, PBLD, PCBD1, PCDH15, PCGF5, PCGF6, PDCD11, PDCD4, PDE6C, PDLIM1, PDSS1, PDZD7, PDZD8, PFKFB3, PFKP, PGAM1, PGBD3, PHYH, PHYHIPL, PI4K2A, PIK3AP1, PIP4K2A, PITRM1, PITX3, PKD2L1, PLA2G12B, PLAC9, PLAU, PLCE1, PLEKHA1, PLEKHS1, PLPP4, PLXDC2, PNLIP, PNLIPRP1, PNLIPRP2, PNLIPRP3, POFUT4, POLL, POLR3A, PPA1, PPIF, PPP1R3C, PPP2R2D, PPP3CB, PPRC1, PRAP1, PRDX3, PRF1, PRKCQ, PRKG1, PRLHR, PROSER2, PRPF18, PRTFDC1, PRXL2A, PSAP, PSD, PSTK, PTCHD3, PTEN, PTER, PTF1A, PTPN20, PTPRE, PWWP2B, PYROXD2, R3HCC1L, RAB11FIP2, RAB18, RASGEF1A, RASSF4, RBM17, RBM20, RBP3, RBP4, REEP3, RET, RGR, RGS10, RHOBTB1, RNLS, RPP30, RPP38, RPS24, RRP12, RSU1, RTKN2, RUFY2, SAMD8, SAR1A, SCD, SEC23IP, SEC24C, SEC31B, SEC61A2, SEMA4G, SEPHS1, SFMBT2, SFR1, SFRP5, SFTPA1, SFTPA2, SFTPD, SFXN2, SFXN3, SFXN4, SGMS1, SGPL1, SH2D4B, SH3PXD2A, SHLD2, SHOC2, SHTN1, SIRT1, SKIDA1, SLC16A12, SLC16A9, SLC18A2, SLC18A3, SLC25A16, SLC25A28, SLC29A3, SLC35G1, SLC39A12, SLC68A1, SLF2, SLIT1, SLK, SMC3, SMNDC1, SNCG, SORBS1, SORCS1, SORCS3, SPAG6, SPMIP5, SPOCK2, SPRN, SRGN, ST8SIA6, STAM, STAMBPL1, STK32C, STN1, STOX1, SUFU, SUPV3L1, SUV39H2, SVIL, SYCE1, SYNPO2L, SYT15, TACC2, TACR2, TAF3, TAF5, TASOR2, TBATA, TBC1D12, TCERG1L, TCF7L2, TCTN3, TDRD1, TECTB, TET1, TEX36, TFAM, THNSL1, TIAL1, TIMM23, TLL2, TLX1, TM9SF3, TMEM236, TMEM26, TMEM273, TMEM72, TNKS2, TRDMT1, TRIM8, TRUB1, TSPAN14, TSPAN15, TUBAL3, TUBB8, TUBGCP2, TYSND1, UBE2D1, UBTD1, UCMA, UCN3, UNC5B, UPF2, UROS, USP54, USP6NL, UTF1, VAX1, VCL, VDAC2, VENTX, VIM, VPS26A, VSIR, VSTM4, VTI1A, VWA2, WAC, WAPL, WASHC2A, WASHC2C, WBP1L, WDFY4, WDR11, WDR37, WNT8B, XPNPEP1, YME1L1, ZCCHC24, ZDHHC16, ZDHHC6, ZEB1, ZFAND4, ZFYVE27, ZMIZ1, ZMYND11, ZNF22, ZNF239, ZNF248, ZNF25, ZNF32, ZNF33A, ZNF33B, ZNF365, ZNF37A, ZNF438, ZNF485, ZNF487, ZNF488, ZNF503, ZNF511, ZNF518A, ZRANB1, ZSWIM8, ZWINT

Column: supp_mcs.a002386_Supplemental_Tables.xlsx-Table_S3C-Unnamed_29
Caption: Supplemental Material
Genes (981): A2M, A2ML1, AAAS, AACS, ABCB9, ABCC9, ABCD2, ABTB3, ACACB, ACAD10, ACADS, ACKR5, ACRBP, ACSM4, ACSS3, ACTR6, ACVR1B, ACVRL1, ADAMTS20, ADCY6, ADGRD1, ADIPOR2, AEBP2, AGAP2, AICDA, AKAP3, ALDH1L2, ALDH2, ALG10, ALG10B, ALKBH2, ALX1, AMDHD1, AMHR2, AMIGO2, AMN1, ANAPC5, ANAPC7, ANKLE2, ANKRD13A, ANKRD33, ANKRD52, ANKS1B, ANO2, ANO4, ANO6, ANP32D, APAF1, APOBEC1, APOF, APOLD1, APPL2, AQP2, AQP5, AQP6, ARF3, ARHGAP9, ARHGDIB, ARHGEF25, ARID2, ARL1, ARL6IP4, ARPC3, ART4, ASB8, ASCL1, ASCL4, ASIC1, ATF1, ATF7, ATF7IP, ATG101, ATN1, ATP23, ATP2A2, ATP2B1, ATP5F1B, ATP5MC2, ATP6V0A2, ATXN2, ATXN7L3B, AVIL, AVPR1A, B3GNT4, B4GALNT1, B4GALNT3, BAZ2A, BBS10, BCAT1, BCDIN3D, BCL2L14, BCL7A, BEST3, BHLHE41, BICD1, BICDL1, BIN2, BLOC1S1, BLTP3B, BMAL2, BORCS5, BRAP, BRI3BP, BTG1, C12orf42, C12orf43, C12orf56, C12orf57, C12orf60, C12orf71, C12orf75, C12orf76, C1QL4, C1R, C1RL, C1S, C2CD5, C3AR1, CABP1, CACNA1C, CACNA2D4, CACNB3, CALCOCO1, CAMKK2, CAND1, CAPRIN2, CAPS2, CAPZA3, CBX5, CCDC184, CCDC38, CCDC59, CCDC60, CCDC62, CCDC63, CCDC77, CCDC91, CCDC92, CCER1, CCND2, CCNT1, CCT2, CD163, CD163L1, CD27, CD4, CD63, CD69, CD9, CDCA3, CDK17, CDK2, CDK2AP1, CDK4, CDKN1B, CELA1, CEP290, CEP83, CERS5, CFAP251, CFAP73, CHD4, CHFR, CHPT1, CHST11, CIT, CKAP4, CLEC12A, CLEC12B, CLEC1A, CLEC1B, CLEC2A, CLEC2B, CLEC2D, CLEC4A, CLEC4C, CLEC4D, CLEC4E, CLEC6A, CLEC7A, CLEC9A, CLIP1, CLSTN3, CMAS, CMKLR1, CNOT2, CNPY2, CNTN1, COL2A1, COPS7A, COPZ1, COQ10A, COQ5, CORO1C, COX14, COX6A1, COXFA4L2, CPM, CPNE8, CPSF6, CRACR2A, CRADD, CREBL2, CRY1, CS, CSAD, CSRNP2, CSRP2, CTDSP2, CUX2, CYP27B1, DAO, DAZAP2, DBX2, DCD, DCN, DCP1B, DCTN2, DDIT3, DDN, DDX11, DDX23, DDX47, DDX51, DDX54, DDX55, DENND5B, DENR, DEPDC4, DERA, DGKA, DHH, DHX37, DIABLO, DIP2B, DNAH10, DNAI7, DNAJC14, DNAJC22, DNM1L, DPPA3, DPY19L2, DRAM1, DRC10, DRC2, DTX1, DTX3, DUSP16, DUSP6, DYNLL1, DYRK2, DYRK4, E2F7, EEA1, EEF1AKMT3, EID3, EIF2B1, EIF4B, ELK3, EMG1, EMP1, ENDOU, ENO2, EP400, EPS8, EPYC, ERBB3, ERC1, ERGIC2, ERP27, ERP29, ESPL1, ESYT1, ETFBKMT, ETFRF1, ETNK1, ETV6, FAABTP, FAIM2, FAM186A, FAM186B, FAM216A, FAM222A, FAM234B, FAM90A1, FAR2, FBRSL1, FBXL14, FBXO21, FBXW8, FERRY3, FGD4, FGD6, FGF23, FGF6, FGFR1OP2, FICD, FIGNL2, FKBP11, FKBP4, FMNL3, FOXJ2, FOXM1, FOXN4, FRS2, FZD10, GABARAPL1, GALNT4, GALNT6, GALNT8, GALNT9, GAPDH, GARIN6, GAS2L3, GATC, GCN1, GDF11, GDF3, GIT2, GLI1, GLIPR1, GLIPR1L1, GLIPR1L2, GLS2, GLT1D1, GLT8D2, GLTP, GNB3, GNPTAB, GNS, GOLGA3, GOLT1B, GPD1, GPN3, GPR162, GPR19, GPR84, GPRC5A, GPRC5D, GRIN2B, GRIP1, GSG1, GTF2H3, GTSF1, GUCY2C, GXYLT1, GYS2, H1-7, H2AJ, H3-5, H4C16, HAL, HCAR1, HCAR2, HCAR3, HCFC2, HDAC7, HEBP1, HECTD4, HELB, HIGD1C, HIP1R, HMGA2, HNF1A, HNRNPA1, HOXC10, HOXC11, HOXC12, HOXC13, HOXC4, HOXC5, HOXC6, HOXC8, HOXC9, HPD, HRK, HSD17B6, HSP90B1, HSPB8, HVCN1, IAPP, IFFO1, IFNG, IFT81, IGF1, IGFBP6, IKBIP, IKZF4, IL22, IL23A, IL26, IL31, ING4, INHBC, INHBE, INTS13, IPO8, IQSEC3, IRAG2, IRAK3, IRAK4, ISCU, ITFG2, ITGA5, ITGA7, ITGB7, ITPR2, KANSL2, KCNA1, KCNA5, KCNA6, KCNC2, KCNH3, KCNJ8, KCNMB4, KCTD10, KDM2B, KDM5A, KERA, KICS2, KIF21A, KIF5A, KITLG, KLHL42, KLRB1, KLRC1, KLRC2, KLRC3, KLRC4, KLRC4-KLRK1, KLRD1, KLRF1, KLRF2, KLRG1, KLRK1, KMT5A, KNTC1, KRAS, KRR1, KRT1, KRT18, KRT2, KRT3, KRT4, KRT5, KRT6A, KRT6B, KRT6C, KRT7, KRT71, KRT72, KRT73, KRT74, KRT75, KRT76, KRT77, KRT78, KRT79, KRT8, KRT80, KRT81, KRT82, KRT83, KRT84, KRT85, KRT86, KSR2, LACRT, LAG3, LALBA, LARP4, LDHB, LEMD3, LETMD1, LGR5, LHX5, LIMA1, LIN7A, LLPH, LMBR1L, LMNTD1, LMO3, LPAR5, LPCAT3, LRIG3, LRP1, LRP6, LRRC10, LRRC23, LRRC43, LRRIQ1, LRRK2, LRTM2, LTA4H, LTBR, LUM, LYLDT1, LYZ, M6PR, MAGOHB, MANSC1, MANSC4, MAP1LC3B2, MAP3K12, MAPKAPK5, MBD6, MCRS1, MDM2, MED13L, MED21, METAP2, METTL1, METTL25, MFAP5, MGAT4C, MGP, MGST1, MIP, MLEC, MLF2, MLXIP, MMAB, MMP17, MMP19, MON2, MORN3, MPHOSPH9, MRPL42, MRPL51, MRPS35, MSI1, MSRB3, MTERF2, MTRFR, MUCL1, MVK, MYBPC1, MYF5, MYF6, MYG1, MYL2, MYL6, MYL6B, MYO1A, MYO1H, NAA25, NAB2, NABP2, NACA, NANOG, NANOGNB, NAP1L1, NAV3, NCAPD2, NCKAP1L, NCKAP5L, NCOR2, NDUFA12, NDUFA9, NECAP1, NEDD1, NELL2, NEMP1, NEUROD4, NFE2, NFYB, NINJ2, NOC4L, NOP2, NOPCHAP1, NOS1, NPFF, NR1H4, NR2C1, NR4A1, NRIP2, NT5DC3, NTF3, NTN4, NTS, NUAK1, NUDT4, NUDT4B, NUP107, NUP37, NXPH4, OAS1, OAS2, OAS3, OASL, OGFOD2, OLR1, OR10A7, OR10AD1, OR10P1, OR6C1, OR6C2, OR6C3, OR6C4, OR6C6, OR6C65, OR6C68, OR6C70, OR6C74, OR6C75, OR6C76, OR8S1, OR9K2, ORAI1, ORMDL2, OS9, OSBPL8, OTOGL, OVCH1, P2RX2, P2RX4, P2RX7, P3H3, PA2G4, PAH, PAN2, PARP11, PARPBP, PAWR, PCBP2, PCED1B, PDE1B, PDE3A, PDE6H, PDZRN4, PEBP1, PEX5, PFDN5, PFKM, PGAM5, PHB2, PHC1, PHETA1, PHLDA1, PIANP, PIK3C2G, PIP4K2C, PITPNM2, PIWIL1, PKP2, PLA2G1B, PLBD1, PLBD2, PLCZ1, PLEKHA5, PLEKHG6, PLEKHG7, PLXNC1, PMCH, PMEL, POC1B, POC1B-GALNT4, POLE, POLR3B, POP5, POU6F1, PPFIA2, PPFIBP1, PPHLN1, PPM1H, PPP1CC, PPP1R12A, PPP1R1A, PPTC7, PRB1, PRB2, PRB3, PRB4, PRDM4, PRH1, PRH2, PRICKLE1, PRIM1, PRKAB1, PRKAG1, PRMT8, PRPF40B, PRPH, PRR13, PRR4, PSMD9, PTGES3, PTHLH, PTMS, PTPN11, PTPN6, PTPRB, PTPRO, PTPRQ, PTPRR, PUS1, PUS7L, PWP1, PXMP2, PXN, PYM1, PYROXD1, PZP, R3HDM2, RAB21, RAB35, RAB3IP, RAB5B, RACGAP1, RAD51AP1, RAD52, RAD9B, RAN, RAP1B, RAPGEF3, RARG, RASAL1, RASSF3, RASSF8, RASSF9, RBM19, RBMS2, RBP5, RDH16, RDH5, RECQL, REDIC1, REP15, RERG, RERGL, RESF1, RFC5, RFLNA, RFX4, RHEBL1, RHNO1, RHOF, RIC8B, RILPL1, RILPL2, RIMBP2, RIMKLB, RITA1, RLIG1, RND1, RNF10, RNF34, RNF41, RNFT2, RPAP3, RPH3A, RPL41, RPL6, RPLP0, RPS26, RSRC2, RXYLT1, SARNP, SART3, SAXO6, SBNO1, SCAF11, SCARB1, SCN8A, SCNN1A, SCYL2, SDR9C7, SDS, SDSL, SELPLG, SENP1, SETD1B, SFSWAP, SH2B3, SHMT2, SINHCAF, SIRT4, SLC11A2, SLC15A4, SLC15A5, SLC16A7, SLC17A8, SLC25A3, SLC2A13, SLC2A14, SLC2A3, SLC35E3, SLC38A1, SLC38A2, SLC38A4, SLC39A5, SLC41A2, SLC48A1, SLC4A8, SLC5A8, SLC61A1, SLC6A12, SLC6A13, SLC6A15, SLC8B1, SLCO1A2, SLCO1B1, SLCO1B3, SLCO1C1, SMAGP, SMARCC2, SMARCD1, SMCO2, SMCO3, SMUG1, SNRNP35, SNRPF, SOAT2, SOCS2, SOX5, SP1, SP7, SPATS2, SPIC, SPPL3, SPRING1, SPRYD3, SPRYD4, SPSB2, SPX, SRGAP1, SRRM4, SRSF9, SSH1, SSPN, ST8SIA1, STAB2, STAC3, STAT2, STAT6, STK38L, STRAP, STX2, STYK1, SUDS3, SUOX, SVOP, SYCP3, SYT1, SYT10, TAC3, TAFA2, TAMALIN, TAOK3, TAPBPL, TARBP2, TAS2R10, TAS2R13, TAS2R14, TAS2R19, TAS2R20, TAS2R30, TAS2R31, TAS2R42, TAS2R43, TAS2R46, TAS2R50, TAS2R7, TAS2R8, TAS2R9, TBC1D15, TBC1D30, TBK1, TBX3, TBX5, TCHP, TCP11L2, TCTN1, TCTN2, TDG, TEAD4, TESC, TESPA1, TFCP2, THAP2, TIGAR, TIMELESS, TM7SF3, TMBIM4, TMBIM6, TMCC3, TMED2, TMEM106C, TMEM116, TMEM117, TMEM119, TMEM120B, TMEM132B, TMEM132C, TMEM132D, TMEM233, TMEM263, TMEM52B, TMPO, TMPRSS12, TMT1A, TMT1B, TMTC1, TMTC2, TMTC3, TNFRSF1A, TNS2, TPCN1, TPH2, TPI1, TRAFD1, TRHDE, TRIAP1, TROAP, TRPV4, TSFM, TSPAN11, TSPAN19, TSPAN31, TSPAN8, TSPAN9, TUBA1A, TUBA1B, TUBA1C, TULP3, TWF1, TXNRD1, UBC, UBE2N, UBE3B, ULK1, UNC119B, UNG, UQCC6, USP15, USP30, USP44, USP5, UTP20, VAMP1, VDR, VEZT, VPS29, VPS33A, VPS37B, VSIG10, VWF, WASHC3, WASHC4, WBP11, WIF1, WNK1, WNT1, WNT10B, WNT5B, WSB2, WSCD2, XPOT, YAF2, YARS2, YBX3, YEATS4, ZBTB39, ZC3H10, ZC3H11D, ZCCHC8, ZCRB1, ZDHHC17, ZFC3H1, ZNF10, ZNF140, ZNF26, ZNF268, ZNF384, ZNF385A, ZNF605, ZNF641, ZNF664, ZNF705A, ZNF740, ZNF84

Column: supp_mcs.a002386_Supplemental_Tables.xlsx-Table_S3C-Unnamed_30
Caption: Supplemental Material
Genes (582): ABCD4, ABHD12B, ABHD4, ACIN1, ACOT1, ACOT2, ACOT4, ACOT6, ACTN1, ACTR10, ACYP1, ADAM20, ADAM21, ADCK1, ADCY4, ADSS1, AHNAK2, AHSA1, AJUBA, AK7, AKAP5, AKAP6, AKT1, ALDH6A1, ALKBH1, AMN, ANG, ANGEL1, ANKRD9, AP1G2, AP4S1, AP5M1, APEX1, AREL1, ARF6, ARG2, ARHGAP5, ARHGEF40, ARID4A, ARMH4, ASB2, ASPG, ATG14, ATG2B, ATL1, ATP5MJ, ATP6V1D, ATXN3, BAG5, BATF, BAZ1A, BBOF1, BCL11B, BCL2L2, BCL2L2-PABPN1, BDKRB1, BDKRB2, BEGAIN, BMP4, BRF1, BRMS1L, BTBD6, BTBD7, C14orf119, C14orf132, C14orf180, C14orf39, C14orf93, CALM1, CARMIL3, CATSPERB, CBLN3, CCDC175, CCDC177, CCDC196, CCDC197, CCDC198, CCDC85C, CCDC88C, CCNB1IP1, CCNK, CDC42BPB, CDC50B, CDCA4, CDH24, CDKL1, CDKN3, CEBPE, CEP128, CEP170B, CFL2, CGRRF1, CHD8, CHGA, CHMP4A, CHURC1, CHURC1-FNTB, CIDEB, CINP, CIPC, CKB, CLBA1, CLEC14A, CLMN, CMA1, CMTM5, CNIH1, COA8, COCH, COQ6, COX16, COX8C, CPNE6, CPSF2, CRIP1, CRIP2, CTSG, CYP46A1, DAAM1, DACT1, DAD1, DCAF11, DCAF4, DCAF5, DDHD1, DDX24, DEGS2, DGLUCY, DHRS1, DHRS2, DHRS4, DHRS4L2, DHRS7, DICER1, DIO2, DIO3, DLGAP5, DLK1, DLST, DMAC2L, DNAAF2, DNAL1, DORIP1, DPF3, DTD2, DYNC1H1, EAPP, EDDM3A, EDDM3B, EFCAB11, EFS, EGLN3, EIF2B2, EIF2S1, EIF5, EMC9, EML1, EML5, ENTPD5, ERG28, ERH, ERO1A, ESR2, ESRRB, EVL, EXD2, EXOC3L4, EXOC5, FAM161B, FAM177A1, FAM181A, FANCM, FBLN5, FBXO33, FBXO34, FCF1, FERMT2, FITM1, FKBP3, FLRT2, FLVCR2, FNTB, FOS, FOXA1, FOXG1, FOXN3, FRMD6, FSCB, FUT8, G2E3, GALC, GALNT16, GARIN2, GCH1, GEMIN2, GLRX5, GMFB, GMPR2, GNG2, GNPNAT1, GOLGA5, GON7, GPATCH2L, GPHB5, GPHN, GPR132, GPR135, GPR137C, GPR33, GPR65, GPR68, GPX2, GSC, GSKIP, GSTZ1, GTF2A1, GZMB, GZMH, HAUS4, HEATR4, HEATR5A, HECTD1, HHIPL1, HIF1A, HNRNPC, HOMEZ, HSP90AA1, HSPA2, IFI27, IFI27L1, IFI27L2, IFT43, IL25, INF2, INSM2, IPO4, IRF2BPL, IRF9, ISCA2, ISM2, ITPK1, JAG2, JDP2, JKAMP, JPH4, KCNH5, KCNK10, KCNK13, KHNYN, KIAA0586, KIF26A, KLC1, KLHDC1, KLHDC2, KLHL28, KLHL33, KTN1, L2HGDH, L3HYPDH, LGALS3, LGMN, LIN52, LRFN5, LRP10, LRR1, LRRC74A, LTB4R, LTB4R2, LTBP2, LYSET, MAP3K9, MAP4K5, MAPK1IP1L, MARK3, MAX, MBIP, MDGA2, MDP1, MED6, METTL17, METTL3, MGAT2, MIA2, MIDEAS, MIPOL1, MIS18BP1, MLH3, MMP14, MNAT1, MOAP1, MOK, MRPL52, MTA1, MTHFD1, MYH6, MYH7, NAA30, NDRG2, NDUFB1, NEDD8, NEDD8-MDP1, NEK9, NEMF, NFATC4, NFKBIA, NGB, NGDN, NID2, NIN, NKX2-1, NKX2-8, NOP9, NOVA1, NOXRED1, NPAS3, NPC2, NRDE2, NRL, NRXN3, NUBPL, NUDT14, NUMB, NYNRIN, OR10G2, OR10G3, OR11G2, OR11H12, OR11H2, OR11H4, OR11H6, OR4E2, OR4K1, OR4K13, OR4K14, OR4K15, OR4K17, OR4K2, OR4K5, OR4L1, OR4M1, OR4N2, OR4N5, OR4Q3, OR5AU1, OR6S1, OSGEP, OTUB2, OTX2, OXA1L, PABPN1, PACS2, PALS1, PAPLN, PAPOLA, PARP2, PAX9, PCK2, PCNX1, PCNX4, PELI2, PGF, PIGH, PIP4P1, PLD4, PLEK2, PLEKHD1, PLEKHG3, PLEKHH1, PNMA1, PNN, PNP, POLE2, POMT2, POTEG, POTEM, PPM1A, PPP1R13B, PPP1R36, PPP1R3E, PPP2R3C, PPP2R5C, PPP2R5E, PPP4R3A, PPP4R4, PRIMA1, PRKCH, PRKD1, PRMT5, PRORP, PROX2, PRPF39, PSEN1, PSMA3, PSMA6, PSMB11, PSMB5, PSMC1, PSMC6, PSME1, PSME2, PTGDR, PTGER2, PTGR2, PTPN21, PYGL, RAB15, RAB2B, RABGGTA, RAD51B, RALGAPA1, RBM23, RBM25, RCOR1, RDH11, RDH12, REC8, REM2, RGS6, RHOJ, RIN3, RIOX1, RIPK3, RNASE1, RNASE10, RNASE11, RNASE12, RNASE13, RNASE2, RNASE3, RNASE4, RNASE6, RNASE7, RNASE8, RNASE9, RNF31, RPGRIP1, RPL10L, RPL36AL, RPS29, RPS6KA5, RPS6KL1, RTL1, RTN1, RTRAF, SALL2, SAMD15, SAMD4A, SAV1, SCFD1, SDR39U1, SEC23A, SEL1L, SERPINA1, SERPINA10, SERPINA11, SERPINA12, SERPINA3, SERPINA4, SERPINA5, SERPINA6, SERPINA9, SETD3, SGPP1, SIPA1L1, SIVA1, SIX1, SIX4, SIX6, SLC10A1, SLC22A17, SLC24A4, SLC25A21, SLC25A29, SLC25A47, SLC35F4, SLC38A6, SLC39A2, SLC39A9, SLC7A7, SLC7A8, SLC8A3, SLIRP, SMOC1, SNAPC1, SNW1, SNX6, SOCS4, SOS2, SPATA7, SPTB, SPTLC2, SPTSSA, SRP54, SRSF5, SSTR1, STON2, STRN3, STXBP6, STYX, SUPT16H, SUSD6, SYNDIG1L, SYNE2, SYNE3, SYNJ2BP, SYNJ2BP-COX16, SYT16, TBPL2, TC2N, TCL1A, TCL1B, TDP1, TDRD9, TECPR2, TEDC1, TEP1, TEX22, TGFB3, TGM1, THTPA, TIMM9, TINF2, TM9SF1, TMED10, TMED8, TMEM121, TMEM179, TMEM229B, TMEM253, TMEM260, TMEM63C, TMX1, TNFAIP2, TOGARAM1, TOMM20L, TOX4, TPPP2, TRAF3, TRAPPC6B, TRIM9, TRIP11, TRMT5, TRMT61A, TSHR, TSSK4, TTC5, TTC7B, TTC8, TTC9, TTLL5, TXNDC16, UBR7, UNC79, VASH1, VCPKMT, VIPAS39, VRK1, VRTN, VSX2, VTI1B, WARS1, WDHD1, WDR20, WDR25, WDR89, XRCC3, YLPM1, YY1, ZBTB1, ZBTB25, ZBTB42, ZC2HC1C, ZC3H14, ZDHHC22, ZFHX2, ZFP36L1, ZFYVE1, ZFYVE21, ZFYVE26, ZNF219, ZNF410, ZNF839

Column: supp_mcs.a002386_Supplemental_Tables.xlsx-Table_S3C-Unnamed_31
Caption: Supplemental Material
Genes (731): ABCA1, ABCA2, ABHD17B, ABITRAM, ABL1, ABO, ACER2, ACO1, ACTL7A, ACTL7B, ADAMTS13, ADAMTSL1, ADAMTSL2, ADGRD2, AGPAT2, AGTPBP1, AIF1L, AJM1, AK1, AK3, AK8, AKNA, ALAD, ALDH1A1, ALDH1B1, ALDOB, ALG2, AMBP, ANAPC2, ANGPTL2, ANKRD18A, ANKRD18B, ANKRD20A1, ANKS6, ANP32B, ANXA1, AOPEP, APBA1, APTX, AQP3, AQP7, ARHGEF39, ARID3C, ARPC5L, ARRDC1, ASB6, ASPN, ASS1, ASTN2, ATOSB, ATP6V1G1, AUH, B4GALT1, BAAT, BAG1, BARHL1, BARX1, BBLN, BICD2, BNC2, BRD10, BRD3, BRD3OS, BSPRY, C5, C8G, C9orf152, C9orf153, C9orf40, C9orf43, C9orf50, C9orf57, C9orf72, C9orf78, C9orf85, CA9, CAAP1, CACFD1, CACNA1B, CAMSAP1, CARD19, CARD9, CARNMT1, CAVIN4, CCDC107, CCDC171, CCDC180, CCDC183, CCIN, CCL19, CCL21, CCL27, CD274, CD72, CDC14B, CDC26, CDC37L1, CDK20, CDK5RAP2, CDK9, CDKN2A, CDKN2B, CEL, CEMIP2, CENPP, CEP78, CER1, CERCAM, CFAP157, CFAP77, CFAP95, CHMP5, CIMIP2A, CIMIP2B, CIZ1, CKS2, CLIC3, CLTA, CNTFR, CNTLN, CNTNAP3, CNTNAP3B, CNTRL, COL15A1, COL27A1, COL5A1, COQ4, CORO2A, CRAT, CRB2, CREB3, CTNNAL1, CTSL, CTSV, CYLC2, CYSRT1, DAB2IP, DAPK1, DBH, DCAF10, DCAF12, DCTN3, DDX31, DENND1A, DENND4C, DIPK1B, DIRAS2, DMAC1, DMRT1, DMRT2, DMRT3, DMRTA1, DNAI1, DNAJA1, DNAJB5, DNAJC25, DNAJC25-GNG10, DNLZ, DNM1, DOCK8, DOLK, DOLPP1, DPH7, DPM2, DPP7, DYNC2I2, ECM2, ECPAS, EDF1, EEIG1, EGFL7, EHMT1, ELAVL2, ELP1, ENDOG, ENG, ENHO, ENTPD2, ENTPD8, ENTR1, ENTREP1, EPB41L4B, EQTN, ERCC6L2, ERMP1, ERP44, EXD3, EXOSC2, EXOSC3, FAM120A, FAM120AOS, FAM163B, FAM219A, FAM221B, FAM78A, FANCC, FANCG, FBP1, FBP2, FBXO10, FBXW2, FBXW5, FCN1, FCN2, FGD3, FIBCD1, FKBP15, FKTN, FNBP1, FOCAD, FOXB2, FOXD4, FOXD4L3, FOXD4L4, FOXD4L5, FOXD4L6, FOXE1, FPGS, FREM1, FRMD3, FRMPD1, FRRS1L, FSD1L, FUBP3, FUT7, FXN, GABBR2, GADD45G, GALNT12, GALT, GAPVD1, GARNL3, GAS1, GBA2, GBGT1, GCNT1, GDA, GFI1B, GGTA1, GKAP1, GLDC, GLE1, GLIPR2, GLIS3, GLT6D1, GNA14, GNAQ, GNE, GNG10, GOLGA1, GOLGA2, GOLM1, GPR107, GPR21, GPSM1, GRHPR, GRIN1, GRIN3A, GSN, GTF3C4, GTF3C5, HABP4, HACD4, HAUS6, HDHD3, HEMGN, HINT2, HNRNPK, HRCT1, HSD17B3, HSDL2, HSPA5, IARS1, IDNK, IER5L, IFNA1, IFNA10, IFNA13, IFNA14, IFNA16, IFNA17, IFNA2, IFNA21, IFNA4, IFNA5, IFNA6, IFNA7, IFNA8, IFNB1, IFNE, IFNK, IFNW1, IFT74, IGFBPL1, IL11RA, IL33, INIP, INPP5E, INSL4, INSL6, INVS, IPPK, ISCA1, JAK2, KANK1, KCNT1, KCNV2, KDM4C, KIAA1958, KIF12, KIF24, KIF27, KLF4, KLF9, KLHL9, KYAT1, LAMC3, LCN1, LCN10, LCN12, LCN15, LCN2, LCN6, LCN8, LCN9, LCNL1, LHX2, LHX3, LHX6, LINGO2, LMX1B, LPAR1, LRRC19, LRRC26, LRRC8A, LRSAM1, LURAP1L, MAMDC2, MAMDC4, MAN1B1, MAPKAP1, MED22, MED27, MEGF9, MELK, MIGA2, MLANA, MLLT3, MOB3B, MORN5, MPDZ, MRPL41, MRPL50, MRPS2, MRRF, MSANTD3, MSANTD3-TMEFF1, MSMP, MTAP, MUSK, MVB12B, MYMK, MYORG, NAA35, NACC2, NAIF1, NANS, NCBP1, NCS1, NDOR1, NDUFA8, NDUFB6, NEK6, NELFB, NFIB, NFIL3, NFX1, NIBAN2, NINJ1, NIPSNAP3A, NIPSNAP3B, NMRK1, NOL6, NOL8, NOTCH1, NOXA1, NPDC1, NPR2, NR4A3, NR5A1, NR6A1, NRARP, NSMF, NTMT1, NTNG2, NTRK2, NUDT2, NUP188, NUP214, NUTM2F, NUTM2G, NXNL2, OBP2A, OBP2B, ODF2, OGN, OLFM1, OLFML2A, OMD, OR13C2, OR13C3, OR13C4, OR13C5, OR13C8, OR13C9, OR13D1, OR13F1, OR13J1, OR1B1, OR1J1, OR1J2, OR1J4, OR1K1, OR1L1, OR1L3, OR1L4, OR1L6, OR1L8, OR1N1, OR1N2, OR1Q1, OR2K2, OR2S2, OR5C1, ORM1, ORM2, OSTF1, PABIR1, PAEP, PALM2AKAP2, PAPPA, PAX5, PAXX, PBX3, PCSK5, PDCD1LG2, PDCL, PGAP4, PGM5, PHF19, PHF2, PHPT1, PHYHD1, PIERCE1, PIGO, PIP5K1B, PIP5KL1, PKN3, PLAA, PLGRKT, PLIN2, PLPP6, PLPP7, PLPPR1, PMPCA, PNPLA7, POLE3, POLR1E, POMT1, PPP1R26, PPP3R2, PPP6C, PRDM12, PRKACG, PRPF4, PRRC2B, PRRX2, PRSS3, PRUNE2, PRXL2C, PSAT1, PSIP1, PSMB7, PSMD5, PTAR1, PTBP3, PTCH1, PTGDS, PTGES, PTGES2, PTGR1, PTGS1, PTPA, PTPDC1, PTPN3, PTPRD, PTRH1, PUM3, QNG1, QRFP, QSOX2, RAB14, RABEPK, RABGAP1, RABL6, RAD23B, RALGDS, RALGPS1, RANBP6, RAPGEF1, RASEF, RBM18, RC3H2, RCL1, RECK, REXO4, RFK, RFX3, RGP1, RGS3, RIC1, RIGI, RLN1, RLN2, RMI1, RNF183, RNF20, RNF208, RNF224, RNF38, ROR2, RORB, RPL12, RPL35, RPL7A, RPP25L, RPS6, RRAGA, RUSC2, RXRA, S1PR3, SAPCD2, SARDH, SAXO1, SCAI, SEC16A, SEC61B, SECISBP2, SEMA4D, SET, SETX, SH2D3C, SH3GL2, SH3GLB2, SHB, SHC3, SHOC1, SIGMAR1, SIT1, SLC1A1, SLC24A2, SLC25A25, SLC25A51, SLC27A4, SLC28A3, SLC2A6, SLC2A8, SLC31A1, SLC31A2, SLC34A3, SLC35D2, SLC44A1, SLC46A2, SLC71A2, SMARCA2, SMC2, SMC5, SMU1, SNAPC3, SNAPC4, SNX30, SOHLH1, SPACA9, SPAG8, SPATA31A1, SPATA31A3, SPATA31A5, SPATA31A6, SPATA31A7, SPATA31C1, SPATA31C2, SPATA31D1, SPATA31D4, SPATA31E1, SPATA31F1, SPATA31G1, SPATA6L, SPIN1, SPINK4, SPMIP6, SPOUT1, SPTAN1, SPTLC1, SSNA1, ST6GALNAC4, ST6GALNAC6, STKLD1, STOM, STOML2, STPG3, STRBP, STX17, STXBP1, SURF1, SURF2, SURF4, SURF6, SUSD1, SUSD3, SVEP1, SWI5, SYK, TAF1L, TAL2, TBC1D13, TBC1D2, TDRD7, TEK, TESK1, TEX10, TGFBR1, TJP2, TLE1, TLE4, TLN1, TLR4, TMC1, TMEFF1, TMEM141, TMEM203, TMEM215, TMEM245, TMEM250, TMEM252, TMEM268, TMEM38B, TMEM8B, TMOD1, TNC, TNFSF15, TNFSF8, TOMM5, TOPORS, TOR1A, TOR1B, TOR2A, TOR4A, TPD52L3, TPM2, TPRN, TRAF1, TRAF2, TRIM14, TRIM32, TRMO, TRMT10B, TRPM3, TRPM6, TRUB2, TSC1, TSTD2, TTC16, TTC39B, TTF1, TTLL11, TUBB4B, TUSC1, TUT7, TXN, TXNDC8, TYRP1, UAP1L1, UBAC1, UBAP1, UBAP2, UBE2R2, UBQLN1, UCK1, UGCG, UHRF2, UNC13B, URM1, USP20, VAV2, VCP, VLDLR, VPS13A, WASHC1, WDR31, WDR38, WDR5, WHRN, WNK2, XPA, ZBTB26, ZBTB34, ZBTB43, ZBTB5, ZBTB6, ZCCHC7, ZDHHC12, ZDHHC21, ZER1, ZFAND5, ZFP37, ZMYND19, ZNF169, ZNF189, ZNF367, ZNF462, ZNF483, ZNF484, ZNF510, ZNF618, ZNF658, ZNF782, ZNF79, ZNF883, ZNG1A, ZNG1E, ZNG1F

Column: supp_mcs.a002386_Supplemental_Tables.xlsx-Table_S5C-Table_S5C_Frequency_of_genes_involved_in_rearranagements_as_called_by_two_tools_that_show_differential_expression
Caption: Supplemental Material
Genes (847): A1CF, AARS1, ABCA1, ABCA10, ACAP2, ACBD3, ACOX1, ACP6, ACSS3, ACTL6A, ACTR2, ADAMTS6, ADGB, ADGRD1, ADGRL2, ADSL, AEBP1, AFDN, AFF1, AFF4, AGFG1, AGO3, AHCTF1, AHI1, AHNAK, AKAP8, AKIRIN2, AKT3, ALDOA, ALG9, ANKLE2, ANKRD10, ANKRD11, ANKRD12, ANKRD13A, ANKRD28, ANKS1B, ANO3, ANP32A, ANXA5, AP2B1, APBB1IP, APLP2, APOL2, APOO, APP, ARHGAP15, ARHGAP21, ARHGAP29, ARHGAP6, ARHGEF12, ARHGEF2, ARHGEF9, ARID1A, ARID1B, ARIH1, ARL1, ARL2BP, ARNT, ASB9, ASPH, ATF7IP, ATG101, ATP10D, ATP11B, ATP23, ATP2A2, ATP2B1, ATP5MG, ATP6V0D1, ATP8A1, ATRN, ATRX, ATXN7L3B, AUTS2, BAIAP2, BAZ1A, BAZ2B, BCL2, BEST3, BICC1, BMP4, BMPER, BMPR2, BPGM, BRMS1L, BTRC, BUB3, C12orf42, C12orf75, C19orf12, C1orf21, C2CD5, CACNA1E, CALR, CAMKMT, CAND1, CAPN7, CASC3, CASZ1, CATSPERB, CAV1, CBL, CBLB, CBX5, CCAR1, CCDC138, CCDC14, CCDC141, CCDC181, CCDC6, CCDC7, CCDC80, CCN2, CCND1, CCT2, CCT5, CD244, CD36, CDC14B, CDC73, CDK17, CDK8, CDKL5, CENPK, CEP104, CEP135, CEP290, CEP350, CEP63, CERS4, CETN3, CHCHD3, CHD2, CHD9, CHST11, CHST3, CHSY1, CHSY3, CITED2, CKAP4, CLK1, CLTRN, CMPK1, CMYA5, CNN3, CNOT2, CNTLN, COL11A1, COL17A1, COL1A1, COL2A1, COL3A1, COL5A1, COL6A1, COLGALT2, COPA, COPG2, COQ10B, CORIN, CORO1C, CPA6, CPAP, CPM, CPSF2, CPSF6, CRADD, CREB1, CREB3L2, CREG1, CSNK1E, CSTF3, CTDSP2, CTNNA3, CTNNB1, CTR9, CTSS, CUL3, CUTC, CUX2, CWC27, CYCS, DCC, DCLK1, DCN, DCUN1D1, DDX46, DEK, DENND1B, DENR, DEPDC5, DERA, DMXL1, DNAAF9, DNAH6, DNER, DNM2, DNM3, DOCK8, DPYSL2, DR1, DRC8, DST, DUSP6, DYM, DYNLT1, DYRK1A, E2F7, EAF2, EBF1, EBF2, EDEM3, EDIL3, EEA1, EEF1AKMT3, EFCAB13, EFHC1, EFNB2, EGFL6, EGR1, EIF2B3, EIF3H, EIF4E2, EIF4G3, ELF2, ELOF1, ELP3, EMC4, ENKUR, EP300, EPB41L2, EPC2, EPHA6, EPM2A, ERC1, ERMARD, ERRFI1, ESYT2, ETV1, EXOSC8, EYA3, FAM120AOS, FAM13B, FAM167A, FAM168B, FAM20B, FAM32A, FANCL, FAT1, FBLN5, FBN1, FBXL20, FBXL4, FBXO11, FBXO3, FBXO46, FCHSD2, FGD6, FGFBP3, FGFR1, FIRRM, FLT1, FNBP4, FNDC3B, FNDC7, FOSL2, FOXJ3, FOXN3, FOXP4, FRMD5, FRS2, FRYL, FSIP1, FUBP1, GABPB2, GABRA2, GAREM1, GLB1, GMFB, GNAS, GNB1, GNPTAB, GOLGB1, GOLM2, GOLPH3, GORASP2, GPBP1, GPBP1L1, GPC5, GPCPD1, GPNMB, GPX3, GRID2, GRIK4, GRIP1, GRM8, GRPR, GRWD1, GTF2A1, GUCY1A1, GULP1, H2AZ2, HAX1, HERC4, HIPK3, HIVEP1, HLA-DRA, HLTF, HMGA2, HNRNPA2B1, HNRNPH3, HNRNPK, HSD17B11, HSD17B12, HSP90AA1, HSP90B1, HSPB8, HUWE1, HVCN1, HYCC1, ICAM1, ICE1, IDE, IFI16, IFT46, IFT74, IFT81, IGF1, IGF2, IGF2R, IGFBP4, IL1RAPL1, IMMP2L, INTS2, IRAK3, IRF2, ITGB5, KANSL1L, KAT6A, KBTBD11, KCNB2, KCNC2, KCTD20, KDM2A, KDM5B, KERA, KHDRBS2, KIAA0232, KIF1B, KIF21A, KIF5A, KIF5B, KLF12, KLHL20, KLHL4, KMT2E, KPNA4, KRR1, KRT9, KTN1, L3MBTL3, LAMA4, LAMC1, LAMP1, LARP4, LEMD3, LIFR, LIN7A, LMBRD1, LMO7, LNPEP, LPIN1, LPP, LRIG3, LRP11, LRP1B, LRRFIP1, LRRIQ1, LSM14A, LTA4H, LUC7L3, LVRN, LYN, LYPLAL1, LYSMD3, LYZ, MACF1, MACO1, MACROD2, MAP1B, MAP4K3, MAP4K4, MAP7D3, MAPK1, MATCAP2, MBD2, MBD5, MBNL1, MCEE, MDM2, MDN1, MED13, MEF2C, MEST, METTL1, METTL25, METTL9, MGA, MGAT4C, MINDY3, MIPOL1, MKLN1, MKNK1, MLLT3, MON2, MOXD1, MRTFA, MS4A6A, MSRB3, MTF2, MTMR3, MTPAP, MTREX, MXRA5, MYBPC1, MYCBP2, MYOC, MYRFL, NABP1, NACA, NAP1L1, NASP, NAV3, NCAM2, NCOA2, NCOA3, NCOA5, NCOR1, NDUFA10, NDUFA12, NDUFB6, NELFCD, NEMP1, NFATC2, NFE2L2, NFIB, NFXL1, NIBAN1, NIPBL, NIT2, NLGN1, NLK, NME7, NNT, NOL10, NOP58, NOTCH2, NOVA1, NPNT, NR2F2, NR5A2, NRP1, NRP2, NSD3, NSUN2, NTNG1, NUBPL, NUCLEOLIN, NUFIP2, NUP107, NXPH2, OAZ1, ODF2L, OFD1, OR6C1, ORC2, OSBPL8, OSBPL9, OTUD7B, OTULIN, PAN3, PAPOLA, PARD3B, PARK7, PAWR, PBRM1, PCBP3, PCED1B, PCF11, PCGF6, PCM1, PCMTD1, PCNX4, PCOLCE2, PCSK5, PDE10A, PDE1C, PDE3B, PDE8B, PDE9A, PDXDC1, PDZD2, PEG10, PEX13, PGAP1, PGPEP1, PHC3, PHEX, PHF14, PHLDA1, PHLPP1, PI4K2B, PIAS1, PIBF1, PICALM, PIEZO2, PIGN, PIGT, PIK3R6, PKNOX2, PLAG1, PLCB1, PLCB4, PLG, PNISR, PNN, POC1B, POGK, POLE3, POLR2F, POLR3B, POLR3G, POU6F2, PPFIA1, PPIL4, PPM1H, PPOX, PPP1CC, PPP1R12A, PPP1R13B, PPP6R3, PRCC, PRCP, PRG4, PRKAB2, PRKACA, PRORP, PRPF38B, PRPSAP2, PRRC2C, PSAP, PSD3, PSMD14, PSMG2, PSPC1, PTCH1, PTMA, PTPN13, PTPRC, PTPRG, PTPRK, PTPRM, PTPRQ, PTPRR, PYGO1, QKI, QSOX1, QTMAN, R3HDM2, RAB12, RAB1A, RAB21, RAB3IP, RAB5A, RAB6A, RAB7A, RABGAP1, RABGAP1L, RAD18, RAD50, RAI1, RALGAPA1, RALGPS2, RANBP9, RAPGEF5, RARS1, RASA1, RASSF3, RBM25, RBM39, RFK, RGL1, RGS7, RIC1, RILPL1, RND3, RNF10, RNF169, RNF34, RNF38, RORA, RPL8, RPS3, RPS6KA3, RRAGB, RSPO3, RSRC2, RSU1, RTN4RL1, RUFY2, RYK, S1PR1, SACK1F, SAFB2, SAMD1, SAMTOR, SAP30BP, SAR1A, SAT1, SAXO6, SCAF11, SCAPER, SCFD2, SCP2, SDC3, SDR9C7, SEC14L1, SEC23B, SEC24A, SENP6, SENP7, SESN1, SESTD1, SETDB1, SFPQ, SGCB, SH3GL1, SH3KBP1, SH3RF3, SIN3A, SKI, SKIL, SLAIN2, SLC11A2, SLC16A7, SLC19A2, SLC20A2, SLC25A17, SLC25A21, SLC25A44, SLC26A2, SLC2A5, SLC30A10, SLC35E3, SLC38A2, SLC49A4, SLC4A7, SLC6A15, SLC9B2, SMAD4, SMARCAD1, SMC6, SMIM13, SNAP47, SND1, SNRPA1, SNRPF, SNX4, SNX6, SP3, SPARC, SPATS2, SPC25, SPG11, SPICE1, SPPL2A, SPTBN1, SRCAP, SREK1, SRFBP1, SRP68, SRRM2, SRSF11, SSBP2, ST13, ST8SIA5, STAB2, STAM, STARD6, STAT3, STAT4, STK3, STK39, STXBP5, SUCO, SULF1, SULT2B1, SUPT20H, SVIL, SVOPL, SYNE1, SZRD1, TAB2, TACC1, TAF1, TAF15, TAFA2, TASP1, TBC1D15, TBC1D22A, TBC1D32, TBL1XR1, TCF12, TCF4, TEAD1, TEC, TET2, TEX9, TGFBR3, THBS1, THSD7B, TIMP2, TIPARP, TLCD5, TLK1, TLN2, TMBIM4, TMED2, TMEM131, TMEM132C, TMEM181, TMEM64, TMEM98, TMPO, TMTC2, TNMD, TNPO3, TNRC6A, TNRC6B, TNRC6C, TNS1, TNS3, TOM1, TOP2B, TP53BP1, TPCN2, TPH2, TPM4, TPR, TPT1, TRAM1, TRAM2, TRHDE, TRIM24, TRIO, TRPM7, TSFM, TSLIG3A, TSPAN31, TSPAN8, TTC19, TTC3, TUBA1C, TUBGCP4, TUT7, TXNL1, U2SURP, UACA, UAP1, UBAP2L, UBE2D2, UBE2E1, UBE2J1, UBE2K, UBN2, UCK2, UGP2, ULK2, UPF2, UPF3A, URI1, USO1, USP13, USP15, USP34, USP40, UTP20, UTRN, UTY, VAMP4, VMP1, VPS13B, VPS26C, VPS45, VRK1, VWA8, WBP4, WDFY4, WDR43, WDR64, WDR7, WDR70, WIF1, WRN, WSB1, XPNPEP3, XPO1, XPO6, XPR1, XRN2, XYLT1, YAF2, YEATS4, YTHDC2, YWHAB, YWHAE, ZBTB16, ZBTB20, ZBTB21, ZC3H6, ZDBF2, ZDHHC17, ZDHHC2, ZFAND6, ZFC3H1, ZFHX3, ZFHX4, ZFP36L1, ZFR, ZMYM1, ZMYM2, ZMYM4, ZMYM5, ZMYND11, ZNF106, ZNF202, ZNF223, ZNF254, ZNF280D, ZNF507, ZNF562, ZNF618, ZNF638, ZNF665, ZNF717, ZNF766, ZNF875
